Paper: PMC10109489 (part 2 of 3)
Gene lists read by software from the paper's tables and supplementary files (Rummagene). Names were converted to human gene symbols, whatever the organism studied; row order is not kept.

Column: pntd.0011263.s001.xlsx-All_DEGs_p0_05-ARF_Healthy
Genes (762): POLL, XPO7, FRMD4A, H2BC6, CDH1, KCNMA1, CCDC17, GUCD1, LCN2, RLN3, IL18RAP, ACOXL, TMEM233, PDK2, FKBP8, GFUS, MUSTN1, HES6, SPTA1, TBC1D2, MYO7A, TTC21A, YY1AP1, C4A, BAIAP2L1, LCN8, TFRC, SLC66A2, ANXA3, DNAH17, SAP30, AQP1, NUTM2D, ATG4D, SLC38A5, VNN1, NECAB1, ZRANB1, SLC48A1, ROGDI, BCL2L1, TMEM158, MPP1, HK1, WNT4, LY6G6F-LY6G6D, LHX1, AP2M1, SERPINA1, ANK1, MAFA, ITGA2B, BNIP3L, GNG8, SVBP, AP2S1, SPECC1, SPTB, LRFN1, FN3K, ERMAP, THTPA, RENBP, ARMH2, RSPH10B, MARK3, CDC42BPA, SLC2A1, UPP1, SLC22A14, UROS, SAMSN1, SCO2, GDE1, EIF1B, ODAPH, RAI2, MFSD2B, IL1R2, TMCC2, MAFB, SLC38A6, MS4A3, OASL, KCNH2, ACKR1, SLC43A1, C5, F5, CTSD, SLPI, GLDN, GNG5, FTL, HSPB1, FTH1, FAM117A, ARG2, JAZF1, OAZ1, FHDC1, PCDH1, LCN12, GRB10, TAL1, PPDPF, HDGF, BCL2L2-PABPN1, FBXO9, MAN2A2, MICALL2, ITGA7, CEACAM4, SERINC2, RANBP10, MROH6, NEDD4L, DEFA4, GUK1, IRF7, SMTNL1, MXI1, DRC7, PML, MARCO, TFR2, TDRD9, TLCD4, S100A12, H2AJ, RNF182, ADIPOR1, TMEM88, SLC7A1, SIGLEC1, FAH, ATG9A, HBA1, XAF1, GCLC, H2BC15, CCRL2, ISCU, CREG1, UBE2M, PHLDA3, LHFPL2, ZER1, PER1, NUDT4, DOCK6, CYYR1, PSME4, EIF1, IFIT1B, FOLR3, RIN1, PIP4K2A, TPST1, C1QB, RFESD, CEACAM6, TBC1D8, PLD6, SPATC1, STOM, RHCE, ALDH5A1, TUBB4B, G0S2, RHAG, INSC, RFXANK, GPR137, STK11, PRG2, CHRFAM7A, HBQ1, FURIN, CYP2C9, P2RX1, MKRN1, ESPNL, DYRK3, DEFA1B, CDC42EP1, MBNL3, SCN1B, WASF2, USP18, MMP9, VSIG4, OMG, MCEMP1, FHL2, VSIG8, GABARAPL2, CLEC1B, KCNN2, CAPN13, POMGNT2, PPP2R5B, CLMP, PSMF1, FKBP5, ANKRD9, GYPA, CD177, OSBP2, FLVCR2, MAP1LC3B2, KEL, DCAF10, C8orf88, ACHE, DNASE2, TBCEL, TLR5, PXDC1, E2F2, ZNF653, NSUN7, F2RL2, SLC4A1, ARHGEF37, AP1M2, ASPH, BCAM, KLHDC8B, CYSTM1, ATP6V0C, RHBDF2, GALR2, CIMAP1B, GAREM2, CLU, TPGS2, CREB3L1, FAXDC2, HBG2, KLF1, BLVRB, CASP5, RNF11, NME8, CDC34, XK, ASCC2, ZNF107, VWCE, MS4A4A, VENTX, SRRD, CFAP45, TCF3, H4C8, SCRT2, DPCD, HBD, GJC2, COL17A1, NUDT16, POMZP3, PIGY, SLCO5A1, MUC1, CMPK2, RCN3, UBAC1, SACK1A, MIMS2, ORM1, RAB13, DYNLT5, GID4, NAPA, UBE2O, CLEC4D, CRISP3, PC, ZNF257, CITED4, C10orf105, ESPN, STMP1, RSPH14, PINK1, NPRL3, RNF217, TWIST2, ZBTB16, SLC67A1, ARL4A, TRIM58, TLR9, UBE2F, PAGE2, IFITM3, KCNE1, SMARCD3, ALOX15B, CISD2, PLIN5, OSCAR, GYPB, HEPACAM2, GLRX5, IQCN, EGR1, SYNDIG1L, PA2G4, IL18R1, BCAT1, RUNDC3A, CHM, MYL4, DDX60L, RPH3A, IGF2BP2, SELENBP1, GALNT14, LTF, CTSG, ADORA2B, RAB3IL1, H2BC5, MARCHF2, GYPC, GRINA, ELANE, CUL4A, YPEL4, EPCAM, LIPN, OLAH, OSBPL6, CAMKK1, CNPPD1, ANKH, PRR5-ARHGAP8, TMT1B, NOL3, SIAH2, PROS1, MMRN1, KL, BAG6, CA4, F8A3, MMP8, SLC22A16, TIMP4, RAP1GAP, EMID1, SEMA3B, CAMP, IZUMO2, TFDP1, IFIT1, TREML4, HPD, ART4, GPX8, PGF, STAG3, ZMYND15, CYGB, TMEM121B, STAB1, TMEM63B, SH2D4A, CLTCL1, REM2, PCOLCE, RFNG, SPINK8, GPRIN1, SHISA7, MAF1, ARG1, AGTRAP, ANO10, TMOD1, BPGM, DDIT4, FKBP9, AKT1S1, CDKL3, NHLH1, TGFB1I1, ASGR2, TVP23C-CDRT4, RNF187, ADCY4, NT5M, ADAMTS2, RGPD5, UBALD1, RNF208, TUBB2A, C9orf153, MITF, AHSP, ATP5MF-PTCD1, IFI27, H2AC25, KLHDC8A, GSK3A, SIGLEC12, CDKN2C, CD163, SULT1A3, RNASE1, PIM1, GMPR, SLC22A1, BMERB1, GNMT, RILP, PNP, SMOX, MX2, RIOK3, PPM1N, TTC23L, CA3, LRRC18, SLC22A31, CMBL, IL15, RALBP1, HMBS, JDP2, DOHH, MAP3K20, RBM38, DNAJC22, SLC25A37, ITGB4, TLCD4-RWDD3, RAB2B, OSGIN1, COXFA4L3, PTMS, CIZ1, SMIM1, FECH, MX1, SCUBE3, PLCL2, ZNF608, SLC1A5, FGFR1OP2, MAP2K3, PCSK9, AREG, EGFL7, EXOSC4, ANKLE1, PM20D1, LRRC75A, PPM1A, SLIT1, CFAP58, BSG, SORT1, CHIT1, CAPN12, FOXO3, ZBP1, PPIAL4E, FOXO4, EPB42, YPEL3, CA1, THEM5, DNAAF11, CCDC124, GCAT, SEC16B, UBXN6, CCNP, HPCAL1, LHPP, LGALS3, CTSB, RRAS, BEST1, HP, OPRL1, EIF2AK1, SFRP2, CPEB4, ERG, HRH2, OPTN, GPR146, CETP, FKBP1B, RNF10, TMEM119, HK3, ZDHHC19, TCEANC, HAGH, HMGB2, CNN1, C21orf58, EPN1, COPS3, BEND7, IFI44, CHRNE, BBOF1, ZDHHC2, TNFAIP6, TMEM45A, STS, SFN, GAS2L1, VPS9D1, TG, STRADB, SLC35E4, TRIM10, FZD5, MDK, ACVRL1, COL9A2, ZNG1F, ADAP2, CEACAM8, ABCC4, OLFM4, RUMY1, LILRA5, SLC37A2, NFIX, MT2A, KCND1, RETREG2, INSL3, MPO, SLC7A5, PKD1L3, NCOA4, AZU1, SNCA, C1QA, MYBPC3, SNX3, CST7, C1QC, PHOSPHO1, AKAP19, RAB6B, CTNNAL1, MPZ, RNF175, MADCAM1, ABCB6, H2AB3, CHPT1, INAVA, EIF2AK2, C3AR1, ZNF346, OAS1, SULT1A2, MYL9, ABCG2, BPI, HPS1, SOAT2, HOXA3, MAMLD1, GPR34, IRAK3, NINJ2, PDE2A, MOSPD3, SELP, UBE2S, MARCHF8, OR2W3, C9orf78, YOD1, ITIH4, GYG1, WNK1, MAMSTR, TLR2, IL10, ARHGEF12, C1orf116, SOFU1, GBGT1, ISCA1, NDUFC2-KCTD14, GNAS, FITM1, LYVE1, PFKFB2, ARMC12, MAOA, BIRC2, TSPO2, MIIP, HACD1, SPDYE4, PLEK2, PYGM, CYP3A43, RAD23A, CLIC2, INHBB, SLC25A39, PTGES, TNIP1, ALAS2, CCL3L3, SHB, SESN3, S100A9, TMIGD3, POC1B, MAP1LC3B, FBXO7, ECHDC3, LRRK1, DMTN, FLT3, SLC22A23, FAM209B, AP2A1, PRTN3, TPM1, ENTPD5, SMIM5, CRAT, H3-7, DAAM2, HECW2, SLC5A9, MGAM2, PCGF5, TBC1D3E, MBOAT2, GSPT1, WFDC1, GPER1, PKLR, CFAP77, SIGLEC15, ANKRD24, DCAF6, IL33R, PAQR6, CA2, PKD2L1, RIMBP3C, TP53I3, CA12, ZNF23, E2F1, TRIM7, GOLGA6L4, PRDX2, ADAMTSL4, RSAD2, LYL1, UBB, FSTL3, SMIM24, YBX1, CDK5RAP2, KRT1, TSPAN5, STPG4, ITPKC, KANK2, GADD45A, EPOR, ELL2, STAC3, ZNRF1, GET3, H1-0, DEFA3, SERPINB10, NTSR1, TCN2, ELAPOR1, TMEM86B, PNPLA2, CITED2, TNS1, GCKR, SLC6A8, ECSIT, ZNF682, KCNH3, ITGA9, NAIP, FZR1, TANGO2, KIR2DL1, PPARG, CLEC12B, INHBA, CIBAR2, FAM20A, TMEM91, TOP1, NME4, PRRT4, VCF1, KAT2B, PNPLA1, PRL, REXO2, TM7SF2, SLC11A1, RETN, METTL9, HOXA9, CBS, H1-2, NLRP6, TIMP1, NPDC1, SLC14A1, ANKRD20A1, TBC1D22B, B4GALT3, TENT5C, UQCRHL, IFI44L, CAPNS1, SLC22A4, MYO1B, RRAGB, SOCS1, ST6GALNAC4, HSD11B1L, PADI4, HTRA3, H2BC18, MICAL2, VTI1B, TRAK2, DCAF12, TCN1, POLR1D, UBALD2, PBX1, YBX3, TGM2, OLR1, LGALS9C, BEGAIN, ISG15

Column: pntd.0011263.s001.xlsx-All_DEGs_p0_05-Unnamed_5
Genes (198): CYP2A7, ZNF618, MAP2, CLOCK, DES, IMPG2, ZNF736, SLC29A1, RIC8B, ENHO, C9orf85, CACNG6, CBY1, BTBD3, P2RY10, KSR1, DOK6, ENPP3, CHI3L2, MAGEH1, CD3G, SYCE1L, CAMSAP2, RPL39L, ACSF2, PDE6G, NCR3, HES1, DNAJB5, PMP22, CD244, HSD17B6, SLC4A10, SPRN, TMEM64, LTK, THAP2, CEP126, FRMD3, FCRL3, HSD17B3, CAAP1, TBC1D4, MDGA1, CCR9, FOXD2, CCR3, SMPD3, MAP3K7CL, C4orf51, TMOD4, PFN2, LHFPL4, ADIRF, PLPP7, CROT, VLDLR, PRSS33, PLEKHG7, GOLGA8R, OLIG1, PANK1, KMO, ZNF223, RAB30, CENPK, CDC42EP2, NRCAM, KLRC2, LRRN3, PGAM4, NBEA, ZNF582, ADAM12, GPX3, KIF5A, TSHZ1, HLF, NDRG4, GZMK, KLRF1, GNB3, SPON1, CCNI2, DLGAP2, ALOX15, ANKEF1, LCLAT1, PLAAT5, SYTL2, TOX2, SEMA3G, PLXDC1, SH2D1A, SGPP1, ZNF525, YAE1, TMEM81, RGPD8, FAM169A, HDC, ELOVL4, TIGD2, GPR18, SPNS3, C8G, KLRB1, CLC, CDC14C, WASF3, CP, PRSS1, MTCL1, SCGB3A1, LEF1, LGALS12, NOG, TBC1D21, TIFAB, ZNF502, RAB41, CYSLTR2, SYCP2L, OCIAD2, PIK3R3, GCSAML, ZNF540, KCNAB1, AJAP1, SIGLEC8, CD200R1, PTCD2, CKB, ATP6V1C2, KLHL29, GNRH1, KRT81, ISOC1, PAFAH2, USP37, GATM, HEY1, ZNF432, KSR2, CPNE7, CCL23, DPYSL3, C2orf15, TMSB15B, CXCR6, RTBDN, ARHGEF10, CHIC1, OLFM1, GCSAM, IL34, ZNF732, HILPDA, PRICKLE2, TPTEP2-CSNK1E, EOMES, EVC2, PTGDR2, TP53RK, ENPP2, FCER1A, GATA2, NCALD, RAMP1, TMEM171, SRGAP3, ZNF607, IL36A, ID3, GPM6B, OVGP1, LRRIQ3, SNED1, CRTAM, PRLR, ARMC3, ABLIM1, CPA3, PIH1D2, FSD1L, PLS1, IL5RA, OLIG2, MAP1B, GTF2IRD2, ASB2, EDDM13, KLRK1, SORBS2, DNER, ZMAT4, BCL11B, CMC1

Column: pntd.0011263.s001.xlsx-All_DEGs_p0_05-RHD_ARF
Genes (608): ZMYND11, BTG2, ARFGEF2, FUBP3, RBL2, GCSAML, SNX30, ZNF354C, ENPP4, HELB, ZNF594, FAM174A, PLD4, SLC25A24, TSPAN13, TMEM272, GRAMD1C, IKZF2, TEX52, ZFP36L2, CXCL5, NOTCH3, GOLGA8R, GAS1, OR6N1, ZKSCAN8, AOC2, TBC1D12, IRF4, NR1D2, MAGED4B, GLTPD2, GRAMD4, SEC23A, PTAR1, FRYL, KLHL9, ETS1, EML4, GPR174, CXCR6, CREB1, ENPP2, ATP8A1, ASAH2, GALNT4, SYTL2, TTYH3, BMI1, CTDSPL2, ZNF506, LMBRD2, TMEM106B, PTGER4, TSHB, TMEM38B, ADGRA2, NR2C2, SLC29A1, MIB1, MYCL, MYSM1, SYCP2L, WWP1, GORAB, TSTD2, SNED1, OLIG2, CCNC, ZFAND1, SCARF1, THBS4, MAGEE1, FMNL2, PI4K2B, RRN3, ZNF468, ZBTB11, TRERF1, DACT1, BTBD3, ZNF770, MGA, DIMT1, MYBL1, MET, PLVAP, RANBP6, PNMA1, FCGBP, KY, ZNF607, PDPK1, PDK4, PLAGL2, QSOX2, CDK6, ZNF367, BICDL1, ZBED6, ANKUB1, STK26, SIRT1, RIN2, SF3B1, GPR20, ZNF507, XYLT1, CCSAP, ZNF236, FGL2, CSF1, ISOC1, TRIM23, PTGDR2, ZNF675, ZMIZ1, ERBIN, TSPYL5, ABL1, ANKEF1, HMGCR, NEK7, ACBD3, MMP24, S1PR1, CACNG6, RBM12B, DOCK10, C5orf24, ACVR2B, ZNHIT6, ALG10B, INPP4A, ATF2, TMEM51, GPR137B, FAM167A, CMTM1, ZNF860, WRNIP1, PAX7, PRDM10, ABTB2, SPRN, BBS10, ZNF737, AJAP1, LPAR1, ICE1, ZNF92, ANKIB1, ZCCHC3, CARNMT1, GPR15, FOXO3B, PPTC7, SPOPL, AGBL3, ELOVL5, CCNT2, ZNF354B, RAB39A, EDEM1, TUBB1, BHLHE40, PTGS2, IER5, PRLR, ZNF696, UFM1, FBXO5, SLC35D1, TMEM252, EIF3A, CDK15, CCR5, ANKRD23, PID1, NIPA1, TPTEP2-CSNK1E, KLHL6, BMP6, FAM169A, FZD1, OTUD1, GOLGA6L9, ZNF695, CAAP1, KLHL3, AUTS2, F2RL1, ATP2A2, MRTFB, SPON1, EEIG2, PRSS33, SLC9A3, SAMD4A, ZNF736, PIEZO1, ERCC6, ARHGAP11B, ENPP3, FIRRM, ZNF484, GCNT4, SLC23A2, FYCO1, TMTC3, CCN2, CEP85L, ATOSA, TRIO, RICTOR, ZNF765, RAPGEF2, ZBTB41, CROCC2, MEX3B, ZNF708, DNAAF9, TFEC, ZNF664, ZBTB21, CCL23, CCDC93, GOLGA8N, ID3, ANKDD1A, LTN1, PRMT6, FAM135A, EGLN3, LRATD2, KBTBD8, ZNF12, DNAAF2, CHML, KIT, CEP192, LBH, TET2, ZNF831, PKD2, CLDN12, PPIP5K2, CENPK, SLC45A3, THEMIS, CEP128, SMCR8, VPS13C, CBL, SMAD7, ZBTB18, COL19A1, RCBTB1, ASAP2, KCTD5, TET3, UBE2Q2, C10orf95, PERP, INCENP, CIITA, ZBTB39, P2RY10, ALS2, WDR44, STARD4, PAX3, GSE1, CYP2D6, KLHL13, PEX11A, UFL1, PMAIP1, FBXL3, ADGRD1, MARS2, SYNE1, FAM3C, GOLGA8B, IMPACT, TPPP, IKZF5, CCR3, RP2, FIGNL1, TRAPPC10, HNRNPA0, SPIN4, LIG4, SUSD6, DNAJB14, LTB4R2, CCR1, RHOB, CCDC14, CYP7B1, SELENOI, CAMK4, JRKL, ALKBH8, PMP22, GOLGA8A, NTRK2, CCNJ, IL5RA, ARL5B, EDEM3, TRAF3, DUSP5, SENP7, AGPAT5, TLNRD1, POLK, PKN2, MICB, SH2B3, MAML1, RGMB, MTCL3, CLINT1, KLF4, SP3, TSC22D1, ZNF135, EPC2, WASF3, TAF4, RABEP1, ETV1, ZNF667, ENKUR, SGPP1, PAQR3, SLC4A10, MAF, MPZL2, CEP85, IL34, RBM14-RBM4, C21orf91, ATM, CACNG8, COG3, BTAF1, CD200R1, ITPR1, FRY, RELCH, MIER3, FAM43A, COG6, TAF1, PTCD2, ALOX15, PLAGL1, FCRL2, TTC33, MAP3K1, PCNX4, DUSP6, SMIM10L2A, ARMC3, LRP12, FCRL1, ZXDB, MRS2, ZBTB6, SFMBT2, HIVEP2, DTX4, AGAP9, LMTK2, TBC1D4, TFAM, CDCA8, MYLK4, OXR1, PPARGC1B, TMED7-TICAM2, ZNF567, OLIG1, ZNF852, TMEM263, DMXL2, MZT1, DIRAS1, KLF12, KSR1, ZNF703, TMEM65, FSD1L, NCOA3, PACSIN1, ZBTB34, AFAP1, H4C15, CRYBG3, NEMP1, COL5A3, PLCXD2, CDC73, LRIG1, JMJD1C, CCDC39, CD200, ASB2, RFC3, MTMR1, RNF44, ZC3H7A, PLEKHA8, NUDT21, ERG, GOLIM4, KCTD18, NHS, TMOD2, GLCCI1, NCOA2, GOLGA8T, ETNK1, ZBTB38, APAF1, KLHDC1, H2AC15, ULK2, ITGA4, PDP1, ARRDC3, TAF5L, CTLA4, GJA3, PHF6, PAPOLG, ANKRD33B, SPEN, ZBTB26, SPDL1, SKI, GRHL1, ZBTB5, CCNG2, ADRB2, IMPA1, DAPK1, ADD3, ZBTB1, DOCK9, ZNF223, SLC19A2, CPA3, ACVR1C, MANEA, ZNF572, SPDYE18, ZFP1, CRACR2A, ARGLU1, OLFM1, ETV3, KDM4C, LYNX1, BCOR, COX18, CREBZF, SIGLEC8, ZNF136, RNFT1, ERO1B, GATA2, AP1AR, ZNF532, STRN, STK38L, ANGPT1, HORMAD1, SRGAP3, SLC12A7, BCL7A, SEMA7A, HDC, MBLAC2, SHISA4, ZNF83, LYPD2, HCFC2, ZNF573, MAN1C1, GPR75, CASS4, PRICKLE1, GNAI1, LYSMD3, CYSLTR1, ARHGEF10L, GOLGA8O, AGL, SPNS3, FAM199X, SHPRH, CDKN1B, DYRK2, CASP8AP2, TPSAB1, USP53, SGK1, MTM1, TM6SF1, KMT2D, CXCL8, DAGLA, ZNF550, DENND11, KIAA1671, ATXN1L, ATP10D, MMD, RSRP1, PRMT3, ZBTB49, CSF2RB, PHTF2, ZFP3, SRC, ZBTB42, ZNF614, EXOC8, NOG, MEX3C, ZNF568, SINHCAF, ZBED4, TNFRSF21, GABPA, ADRB1, C5orf58, LATS1, TNFAIP2, ETV4, ZBTB40, USP38, ZNF721, MDGA1, NNAT, GDF7, ETV5, RFTN1, SMPD3, CD28, RIMS3, KCNG1, FAM168A, FARP2, USP37, AEBP2, CYSLTR2, RASGRP1, HSPA13, TASOR2, EIF2AK3, ZNF217, PRNP, SPRY2, TNF, SEMA3G, RASA4B, PTPRM, TIFAB, LMLN, CRAMP1, AASDHPPT, FBXL14, HPCAL4, TC2N, TAP2, HYCC1, PLAAT5, TSPYL4, VLDLR, TRUB1, IPMK, HRH4, FCER1A, H3C10, CPEB2, SLFN12L, TMPPE, ENHO, IFT80, ADCY7, RAI1, KLRC4, UBE3C, CD46, DMXL1, CHAD, ZSCAN30, HIC2, AFF4, ZNF280D, ATP11A, LEMD3, NHLRC2

Column: pntd.0011263.s001.xlsx-All_DEGs_p0_05-Unnamed_7
Genes (2193): MNX1, PRR23C, KIAA0825, RGL4, FOXO3, ZBTB16, DEFA1B, RBX1, QRICH2, ANKFN1, ZNF878, STON2, IFNLR1, DZIP1L, FRMPD1, RAB3B, VWCE, TLN2, SLC22A4, MGP, OCM, SYNPO2L, EFEMP2, NOCT, FOSL1, RUNX1T1, DLL4, FAM234B, FUNDC2, PCDHB6, S100A13, PRPH2, PSMA7, SLC28A2, NLRP8, TNNI3, TAFA1, LMNTD1, CPA6, IYD, S100P, XRRA1, CWF19L2, ANKS1B, C6orf141, USP17L2, CCT8L2, FRZB, POGLUT3, SLC14A2, SMCO3, NRIP3, POU5F2, ST6GALNAC3, PIGZ, FKBP5, RNF222, COX6B2, C6orf132, KIAA1549L, UBE2S, ZNF426, GPR85, C1orf53, SLC4A8, ARMC12, MICALL2, MROH5, TACSTD2, NME1, SFN, SHOX, TBC1D3E, NUBPL, CACNA1B, SCN5A, SLC1A3, MUC22, FTH1, FAM174C, MARVELD3, IRGQ, SHROOM4, MST1R, MARVELD2, HTRA1, HSP90AA1, DDAH1, DAB1, WWC1, SHB, GYPC, GALNTL6, ZNF875, ALPK2, CXorf65, PLEKHA7, POU6F2, ASMT, CPO, SLC22A16, RPS27, LIX1, FBXO9, TXN, JAZF1, WDR97, SLC30A4, RNF207, PSCA, TLR2, PRLHR, CEP41, GAD1, H1-3, CELF5, INSC, ITGB4, SLCO1C1, COL23A1, USP17L7, KIAA1210, CIBAR2, FIS1, FKBP14, NES, SLC9A4, FBXL18, USP17L22, IFT56, DUSP10, APOBEC3A, GLDN, ACER3, MINAR2, ODAPH, ARFGEF3, KCNC1, UXT, DGKB, GLRB, AIF1, MYT1, MAP1B, SLC5A9, ZNF534, RIMS2, GGT6, HSD17B1, CDH6, COL11A2, RNASEH2C, TTBK1, ZAN, TONSL, CSTA, KIAA0408, DRD1, CCDC198, RAB36, STAP1, TPST1, LDB3, RABAC1, C19orf33, ABCB11, ONECUT2, TMPRSS11B, PLEKHH1, SULT1C4, KCNN3, TLR3, USP17L15, MALL, WDR87, HMBS, ISG20L2, ARG1, GLB1L2, SCN10A, MMP8, FITM1, WDR31, GPR158, MPP4, TTLL7, FADS6, FBXO48, ASB11, FOXK1, SKOR2, FZD4, VPS8, BCL2A1, HP, GSTM3, SSTR2, LIPG, THBS1, RPL32, SPATA1, CFAP77, MZT2B, DUX4, MAP3K13, BEND7, OTOP2, IFITM2, ARMH4, USH2A, PYGO1, POLR2I, PTMS, SYNC, TWIST2, ADRA1A, DYRK3, MORN4, HHIP, SLC6A14, CA4, RPS10, LMX1B, SUSD5, GRM3, TG, GPR179, VAX2, MYBPC3, SMARCD3, CLEC5A, EPB41L1, MT1G, HMGN5, SLC26A5, PTCHD1, RD3, ATAD3C, DSCAM, PAGE1, MRO, FLNC, EEF1D, HEBP2, OPRK1, NPR3, CD300LG, ARRB2, EBF1, NFIB, DYDC1, TRPC1, SHOC1, ROPN1L, TTC23L, RPS27L, AQP2, DOCK1, SLC35G5, WFDC8, RBFOX3, NTNG1, ZC3H8, EPCIP, C1QB, IFITM1, ITIH6, MAP3K20, GRID2, NOS2, MINDY4B, YES1, PIN4, GCAT, TMEM17, H1-2, FOLR3, ZNF233, RBMS2, NCAN, YPEL4, CFAP70, SERPINB10, PNO1, SLIT2, CRB1, PRR23A, GJC1, WNT2, SEMA6D, NFIA, MASP1, AK8, RAD52, DIPK2B, ABCG8, GEMIN6, MLPH, CNTN4, TMEM236, CXADR, PRDX6, C4orf54, NTAN1, TMEM41B, SOX11, FTL, IGFBPL1, AQP6, PSMA6, NPY4R, ABCA12, NARF, SCARA3, SULT1A3, ARL4A, AGT, ALOX15B, RPS14, ZNF461, ZNF114, CFAP97D1, B4GALNT1, TRIM45, MBOAT1, SLC35G2, HINT1, SLC12A8, SNRPD2, CEACAM5, CD163L1, ACR, STRIP2, CFAP45, BUD31, CCDC122, SV2B, POLR1D, SIX4, CHST5, CDH9, SLCO5A1, MIGA1, SPATA31E1, LRAT, DAW1, GABRG3, PIWIL2, ASTN2, AGMO, GLT8D2, GPR37L1, CDH12, UPK3B, TMEM130, LPIN3, PDC, MCF2L2, PER1, CHPT1, ADAMTS16, MYL6B, TBXA2R, KLHL1, PRKG2, DAAM2, NHSL1, PGCKA1, RPL41, ZFP28, KLHL38, FPR1, TMEM233, PPFIA2, ATP1B2, FCER1G, NEFM, HRNR, DIAPH3, TLL2, TLCD5, TMEM132E, NDUFS4, CDH7, SERPINA1, CRB2, NKD2, NPHS1, PRND, S100A5, SPATA31C1, HYDIN, OTUD6A, POMC, PTH1R, TRIM50, RNF181, SLPI, POC1B-GALNT4, ADAMTS4, RPL39, CYP2W1, C9orf78, LONRF2, TLL1, COXFA4, ADCY6, ATP5MJ, ZNF70, CD52, RBPJ, CCER2, LILRB5, CSRNP3, PCDHA10, DCUN1D2, FOXA1, FAM47B, HBD, RAB6B, UQCRHL, GARIN1A, LILRA5, COX5B, FAM114A1, SELENOP, CD163, ADGRL2, FAHD1, NANOS1, CA3, FOXP1, IHH, ARHGEF38, PLIN5, ANAPC16, UNC5D, TENM1, TMEM119, ITIH2, ATP5F1E, RASIP1, LY6G6C, PTRH2, FOLR1, KLHDC8A, LTF, GPR19, PPP2R3C, PCDHGB1, OR51B2, LARP7, PTGES3L, LHX9, VSTM4, SOD1, SLC28A1, RETN, TAS1R3, PKD2L1, BMERB1, SPINK8, NDUFB2, TEDDM1, CDC42EP1, ZNF462, TNFSF15, ME3, TBX15, PCDHA3, ZNF385D, ZNHIT1, ECHDC3, DDC, RSPH10B, ELOVL3, ZNF843, RPS19BP1, GYG2, SPP2, ZNF221, LRG1, AZIN2, DCAF12L1, HSPB1, TFAP2A, MCHR2, CCIN, PGM2L1, HTR6, NUCB2, NOS1, HMGA2, KLHL32, RPSA, LRRC2, JPH1, KIAA1549, HBM, BAIAP2L2, MRPL22, ASTN1, FMO3, ZFHX2, CTSH, SCG2, STEAP2, HACD1, KRT74, MAP1LC3B2, F8A3, TCN2, PRSS27, TUBA4A, PCSK9, NT5DC3, UGT2B4, SHROOM1, LCN2, MGST3, PEAK3, GUCY1A2, IRF7, PKP1, TSPO, SLC25A48, NME4, CLIC1, AHSP, ESRP2, MACC1, GPM6A, AMDHD1, NEK10, COPS3, WFIKKN1, CEACAM4, CCNP, GPSM2, IMMP1L, IGFBP2, ARSL, WNT7B, EMC3, OPRD1, LRRC46, ISG20, SIGLEC16, EXPH5, ANXA3, MUC21, POLD4, SMAP2, MICOS13, SPACA6, MITF, ATP13A5, UROD, DLGAP2, CDO1, MPST, INMT, DCBLD2, NDST3, TDRD10, HMCN2, TF, CRX, UBXN6, CHST1, RAB13, WNT2B, NHLH2, EXD1, PLPPR3, PCDHB9, RPS19, ANKRD1, MSRB2, NAV2, RPL11, CKAP4, MAB21L3, LIN7B, GATA5, GHRL, CELA1, KCNJ5, AREG, SCNM1, GDPD1, CLEC3B, CGB2, MUC1, PRSS36, DRD5, C9orf153, CRISP3, CCDC17, PSMA4, TAT, B3GNT6, TMEM126A, DMC1, GALR1, MAS1, GSDMC, SPHKAP, MAGEL2, CNTLN, SLC22A12, SORCS1, C3AR1, KIR3DL1, EIF1, PRG2, PA2G4, NDUFA1, ZNF155, CIB3, ITGA7, COBL, ADAMTS9, VPS9D1, FAT4, MRPL40, CCDC57, PPM1N, LYPD4, AMN, FAU, NLRP9, SEZ6L2, LRRC74B, VRTN, LCTL, MOG, STARD10, NOVA2, ANGPT4, RIMKLA, FUT1, SPATS1, SIM1, CATSPERQ, KCNMB1, RPL35, MROH6, NWD1, RAB42, SHH, PAX6, TYRP1, CERKL, ARPC4-TTLL3, PLK5, ST8SIA1, RLN3, FHDC1, GAREM2, PNPT1, ZFHX4, ASPA, FILIP1, CYSTM1, NPY4R2, FSTL5, CFAP251, TIMP1, MRPL51, NLRC4, LCN12, C3orf70, MUC4, HES6, CKLF-CMTM1, KCNH5, LRP4, NBEAL1, GALNT15, MAPK8IP2, DPH6, TRPM1, FAM227A, TRAPPC5, DNAH7, NRAP, METTL26, SLC22A9, OR7D2, RHCE, LAMB4, RPS24, CABP7, SPEM3, KRT12, MGAT4C, DBF4B, CPE, S100A11, TMEM120A, PTCHD4, CASKIN1, CES1, PTGR1, MISO1, GABRA5, XIRP1, SYT5, FAM228B, PPEF2, DPYS, PTPRT, C1orf210, OPHN1, RPLP1, HYCC2, MTX1, EDIL3, MOGAT3, HSPA12A, MYOM3, ATP1B4, NEUROD2, PLA2G4E, ADGRL3, GOLGA8F, FIGN, PCK1, KCNS3, ANXA1, RPL27A, TMEM54, MRPL53, DMGDH, NDUFB7, GPR3, SAT1, PCDHB2, PDP2, DACT2, EBLN2, SCUBE1, POPDC1, ARHGEF12, FGF14, NEK1, EXOG, RNASE2, MPL, FHL2, MUC5B, SLC38A8, KLK1, TEKT4, TIPE3, IL18R1, UNC93A, PGF, HSD17B13, C1orf122, SPSB3, RHOG, PFDN5, RPL7, KCNA7, SHROOM2, USHBP1, C21orf58, IL18RAP, ATP13A4, CSNK1A1L, PRXL2C, PCDH1, HYKK, PIWIL3, ELF3, FRAS1, TSPO2, MAPK10, PLCD3, MAOA, PDE6A, CRPPA, SGSM1, MORN3, RPS15A, TRIM15, PRAMEF2, DAND5, KLHL30, IL36R, GRM7, PCLO, MROH2A, APOBEC3B, TSPY1, TUBA3D, RAB6D, RHBDL1, SRGAP1, TNFRSF11B, SLC6A11, ADGRF5, ZGLP1, DSG2, XKR5, GPR83, PSPH, SLF1, RPS6, FAM3A, SHROOM3, ENO3, ANKRD2, HRH2, APOO, ZNF543, TMEM200B, MAGEA10, PCDHB4, ISCA1, FRRS1L, DMP1, THY1, ZFP42, PCDH8, MAP2, CYP27C1, COX7A2, RHBDL3, IL10, KCNA4, MZB1, ANKRD30A, TACR3, ZDHHC15, DRC7, RNFT2, ELOB, JAM2, TRMT9B, KCNIP4, ROM1, ABCB6, ANKRD40CL, KLHL33, PHGDH, NRXN3, PLA2R1, NLRP6, CLEC2B, CPM, UCN, AGER, AASS, GPR137, POTEE, DNAH9, TPT1, TOP1, TMEM191C, NCAM2, IFT22, SV2C, S100A8, POU5F1, SUPT20HL1, PCDH18, ADH1B, MRPS15, MUC2, NXN, GRTP1, RPS21, COL22A1, SKIDA1, TDRD9, RND2, MFAP5, ZNF492, ELANE, LIPM, ZNF677, XG, DDX25, CSMD3, SPATA31A6, FBN2, STX8, FXYD7, RORB, S100A9, ECM1, RHO, BLM, TMEM139, LGI1, ANGPTL1, LOXL1, SENP8, A1CF, NAPSA, SPRED3, KIF18B, KPTN, TREX1, GPR37, RASSF9, ANKRD20A1, EMP2, RFESD, CBS, GDF15, NYNRIN, AKAP5, TP53I3, KNL1, F11, HHIPL1, CLUL1, RFXANK, PDE6B, PARD3B, CC2D2A, LSMEM2, SMIM1, TMT1A, ADGB, KCNH2, APOLD1, KCNH6, SERINC2, GPAT2, ZNF536, CHRNG, TFPI, KBTBD6, NECAB2, RNF175, C1QA, TMEM200C, CCDC81, PRG4, GMFG, SLC16A12, BBIP1, BATF, SPATA31D1, ACKR2, NPDC1, MDK, AMH, KIN, PRTN3, CUZD1, KCNJ14, TNFSF13B, KRTAP10-4, EXOC3L1, FAH, FGD5, OPCML, VPS50, HAUS4, BSCL2, GPLD1, ATP1A2, GNRH2, GDPGP1, BEX1, NRDC, FCGR1A, MCEMP1, PLAAT3, ZNF99, LARP6, ZNF34, ACP6, PCDHGC4, OR4M2, DCLK3, HCAR1, FSD2, UNC80, GALNT14, ANKRD36B, SAMSN1, ISLR2, SYT7, CMBL, MTFMT, KIF6, MXD3, EPHA8, FBXL7, CIMIP5, KLK2, DNAJC5B, EML1, IAPP, KLHL10, BCAT1, TROAP, NCOR1, ANG, RNASE3, GCNT3, FCN2, JPH2, GJA8, MUC16, DNAAF6, RPS8, STRIT1, C19orf53, TRAF3IP2, CACNA1A, DGKI, IZUMO2, RPS7, ERC2, COPS9, PCDH11Y, IFI27L2, ITGAD, EEF1B2, RSPO2, OMG, METTL21A, RPS6KA6, DSG3, CHRNA4, CPN2, AICDA, MRPS21, MAGEB10, SYNPO2, METTL9, DNAH10, PTPRB, PPIAL4C, MUC12, SLC5A5, KCNJ3, ST7L, PIP4K2A, RHD, RNASE1, GPR82, RBFOX2, HCFC1R1, S100A12, MUCL3, ASPH, TYRO3, TMTC1, RPL26, CYP51A1, GGTLC1, ALDH6A1, ZCRB1, CLEC18A, GATA4, NFASC, GRK1, UBTD1, ZNF804B, ATP5MF-PTCD1, ZYG11A, PRELID2, TPH1, KLF18, PPARGC1A, GJB4, ZNF716, F3, CYP1A1, PRTG, TRIML2, INHBB, AKAP19, PCDH7, ASXL3, CFAP107, P4HA2, ERLN, LRRN4CL, MYF6, SEMA3E, ACTR3C, H4C3, STOX2, UBE2M, C6orf163, SLC26A4, ULBP3, SLC22A13, OLFML1, SOFU1, TMA7, CTSG, RPL12, PAQR6, RPL27, ZNF446, SMIM17, ZNF682, STXBP5L, OR3A2, SLC25A37, BCL2L15, HSPA4L, MPDZ, DEFA4, FBXL2, WNK3, INSL3, DCAF12L2, PPDPF, TDRD12, LSM3, CDH3, HIF3A, CEP112, CDC42BPA, PPP3CA, C1orf56, SLC11A1, RMDN2, MCAM, LRRC53, TPH2, TMEM269, CSPP1, H2BK1, CDK3, SYT1, BRD10, FHOD3, DPP6, CLSPN, NOP10, GHR, NEMF, GKAP1, GUCA1A, ANAPC15, NOPCHAP1, CLEC18B, ZNF793, CLSTN2, CACNB2, KLF17, BCAS1, SLC6A15, ZFAND2B, PER2, CNGB1, PTGIS, ANK2, MSRB1, LSM10, NUDT4, COLEC12, TJP1, GREB1, F5, QTMAN, PHC2, RPL36A, MIPOL1, RASAL2, KIF1A, SPC24, LAMC3, TRDN, PCDHB5, PALM3, NLGN1, MYO6, APOL5, LIPH, CITED4, NUP214, FMC1, DENND2C, LCE1E, ZNF442, EMCN, RAB19, NWD2, CD34, GFAP, GCHFR, FLT3, POTEB3, FFAR3, FAT1, TUBA3C, BRDT, HMX3, CFI, IGLL5, TMEM40, GRM1, GLOD5, SLC7A11, SULT1E1, OR2F1, ADAMTS20, PIAS2, GYPA, NOX4, ACBD7, IGLON5, AK3, H2AJ, COL27A1, CNKSR3, NSUN7, PGLS, SLC22A1, HOGA1, PLEK2, CCDC30, UCP1, SLC30A2, SLC15A1, GJD2, S1PR2, UQCRQ, OR4F29, PLD6, ZNF805, GNAT1, NAA38, ZFP82, AGXT, UBE2F, ADGRG3, INHBA, NPFFR1, SPATA31D4, SH3D19, TCEANC, ANKRD24, NT5C3B, SLC22A14, RASEF, TGFBR3L, FAM135B, ANO10, STOM, NNMT, NANOGP8, IGFN1, SLC29A4, RHBDL2, MMD2, EGFL7, MPC2, ZFPM2, ST6GAL2, FOXN4, JTB, C1orf116, ARHGAP24, STPG4, HNF1A, NCKAP5, AMER2, KCNJ10, PCDHA9, DSEL, SPATC1, UQCC3, SNAP25, TMC5, TULP1, CCBE1, EGFLAM, ITPKC, INSR, GLI2, KCNJ6, IFITM3, F2RL2, FAM174B, GOLGA6L6, AFAP1L1, ALKBH7, DDT, MAMLD1, APCDD1, ADAMTS2, WIF1, SLC7A1, IGSF11, CAPN12, PLCE1, PHF11, GDPD3, INHBE, CFAP210, C1S, ATP5PO, VSIG4, AIPL1, HECW1, PHIP, TLCD4, CLDN11, ATP10B, GRM6, HYI, MUC5AC, TFF3, SMYD3, SAMD7, KBTBD12, GPR156, PPIAL4E, PROX1, PEG3, SLC48A1, ZNF429, MTNR1B, NR0B1, TMEM88, HFE, TNNI1, PRKN, ASGR2, SERPINA3, PPIAL4H, RPS5, SACK1B, RS1, PPIL6, MUC3A, TENM3, SH3GL2, PLPP4, GPR84, MMP9, VSIG10, RCN3, PERM1, SPMIP6, COX7B, CDHR2, ZNF608, CA12, P3H4, KCNJ16, SLC36A2, TMEM190, CEACAM8, TMEM253, LRRC7, TATDN3, ZNF454, IMPG1, GREM1, CCDC40, HS6ST2, RPL13, KCNV2, METRN, RPS11, SAP25, POU2F3, HTR3B, CCL24, SAP30, SLC3A1, REEP2, USP17L4, RPS15, ACER1, CRHR2, IHO1, ZNF593, PGPEP1, AP1S3, ABCC8, ZNF665, CHIT1, AMN1, RPL24, PCDHGA8, SAG, ANKS4B, VWA2, CERS1, MCRIP2, PCDHB3, SHC4, S100A4, ZNF576, CST7, FLG2, GALNT5, GRB10, RGL3, OSBPL6, MYL6, EXOC3L2, WNT8A, CD177, AMPH, ABHD11, VSTM2A, RAB2B, FUT2, CNNM1, TM4SF20, SULT2A1, SKA1, OPTN, VCF1, PKHD1, LRRC32, SCIN, ZP3, UBALD2, AQP4, ENAH, DENND2A, NRK, LANCL3, TUBD1, ZC3HAV1L, GPER1, CHST9, SLC24A2, KRT13, NPIPA7, GGTLC2, INAVA, NDUFS5, XKR4, VCF2, C8orf88, LRTM3, ALPL, HAGHL, TCF23, COX7C, LRRC28, GTF2IRD1, CNTNAP1, GALNT16, FSHR, DNAH2, ZNF433, COX15, RELN, PDE11A, VNN1, CALY, GREP1, NIPAL1, PROM1, CAPG, GSTO2, BMPR1B, PRDX5, DGKH, TMPRSS5, SATB2, RFTN2, BRINP3, SERPINA10, SEMA3B, CLRN1, GPR26, FREM2, VCX, ZBTB8B, EPHA10, LYSMD1, DMRT3, ATP5MF, GCLM, SLC6A17, NLGN4Y, BAD, TMEM91, DCDC1, GAS2L3, EPGN, EPHA3, TMEM141, YOD1, PGGHG, FAM209B, RNF208, GEMIN8, QPCTL, GDF5, MBD3L3, RFNG, ATCAY, KCNS1, ARMH2, IMPG2, DYNLT1, MMRN1, IL18, SH2D4A, CNTN3, EXOSC4, DRAXIN, CATIP, PBX1, AFP, ACOT12, KANK4, ANKRD65, ZNF556, FAT2, CEP89, RYR2, SEMA6B, ORM1, HMCN1, MIA, APOM, OR4C13, KCNH3, EPCAM, IFT20, TLCD2, KCP, CSMD2, AGTRAP, GPRC5A, HPSE2, OR2B6, FAM47C, MMP16, LRRC58, CLEC4F, SLC2A4, GABARAP, PCDHB1, VAMP5, HES2, SERPINA6, C3, L2HGDH, CNBD2, PIGR, LRRC4C, NECAB1, KPRP, FUT6, PCDHGA5, UQCR11, MIOX, UQCRH, ADCY1, MEF2B, CLCN1, ABTB1, ACTA1, CLDN16, H2AC8, ZNF157, ART3, FAT3, LPL, OR4F21, LYL1, CACNA1S, LAMA3, ITIH5, MUSTN1, RPL31, DRC8, GJB1, CEACAM16, CHST8, PRR11, EYA1, RBM41, TMEM72, PARD6G, PRDM6, GDE1, CLEC4E, SLC6A4, KRT23, CHRNB2, PTK6, RIOK3, KCNJ11, KCNG2, HSD11B1L, VGLL3, DSC3, DNAH5, OLAH, RNF187, LRRC70, C1orf162, MGST2, TMEM116, NANOG, FOXI3, CYP2B6, MYO18A, KCNMA1, AGAP1, CREG2, TMIGD3, CNDP1, COMMD6, OPRM1, ELMOD1, SFRP1, TINCR, STAR, CCDC92B, CTH, TNFSF4, CYP4V2, RNF227, C1QC, SLFN14, OLR1, RCVRN, MAGEA2, IFNW1, GRIA2, MYO16, RPS25, MXRA7, PABPC3, HYPK, ADGRV1, SH3PXD2B, SLC13A1, TNNI2, WBP4, ANGPT2, IRAK3, CHCHD1, CIRSR, SUPT20HL2, CRIP3, BPIFB4, CREB3L1, KIAA1755, DISP2, S100A6, HAPLN4, SLC60A2, TACC2, RANBP3L, VWA7, SERPINB1, GM2A, CTNND2, HTR1E, PGLYRP2, NETO2, TMEM217, STOX1, ABCA4, SERPINB6, DDR2, RLBP1, SPRYD7, BLVRB, MAFF, RBP7, BCDIN3D, NDUFB3, TSHZ2, BAZ1A, BSND, FOXD4L1, SEC14L3, ANKRD62, PAPOLB, RBP3, FAM20A, PRL, FMN1, CTCFL, CFAP263, ESRRG, MRPL36, GDA, SLC17A7, KLHL8, LASP1NB, AGMAT, GJA1, SCUBE3, PARD6B, DEFA3, KCNB1, KCNE4, MYO15A, IQCN, ERMAP, PCSK1, FBXW10, CEACAM6, BRAF, LDHAL6A, PRRT4, CMYA5, CFAP47, MEMO1, CARD16, NPC1L1, ZSCAN22, RPLP0, SAMD15, CAPN9, ZNF850, IRS2, MREG, ARG2, IAH1, A3GALT2, AQP9, GRIN2C, CRIPTO3, GARIN2, PUS3, HBQ1, MOBP, FAM133B, XPNPEP3, B3GALT1, CLEC4D, LST1, DNAJC1, ZAR1, FBXO27, KCNT1, CCDC74B, MYRFL, RPS9, NUPR1, UPK1B, COL9A2, NEK2, ENPP1, SYN2, TSGA13, SPPL2C, TEX13C, AOPEP, AS3MT, CHD7, C8orf34, RGR, NDUFA2, ATP5ME, BRSK2, ADAMTS3, PCDHB13, SYN3, RPL21, PDE4C, HSF4, UPF2, AZU1, FOXC1, GNE, CIDEC, DNAH3, NENF, LIN28A, NHLH1, LY96, SLC43A1, HNRNPCL3, FBXL22, RPL35A, FAXC, CECR2, GCOM1, HSPA12B, TAS2R4, ZDHHC2, CFAP65, MAP3K9, DENND5B, ADAMTSL3, COL6A5, TCN1, MYLK3, SVIP, PRR20B, TMEM256, A4GALT, SLC7A14, PDE1C, C3orf62, ZNF814, PPM1E, TM7SF2, FGF8, PRMT5, CLTCL1, APOBEC2, RTL9, FAM180A, TXNL4A, TXNDC17, RGS16, OCLN, NR1I3, INTU, HUNK, CCDC142, BGLAP, GRIK2, GVQW3, PPP2R5B, ZMYND15, EPHA6, CFAP43, SLC16A11, MALRD1, CRYBG2, MAOB, CYB5R2, ETFBKMT, IFI27L1, GPNMB, LAMC2, SPRED1, CCL3, MDGA2, RGMA, PCDHB16, ZNF713, CHDH, ACKR1, ZSCAN4, ZNF483, LRP2, IQUB, STMP1, ADAM33, UQCR10, ZNF546, WNT9B, ABCA8, TMEM239, DNAH17, TRIM72, BRIP1, MAB21L1, SLC44A4, RNF182, ZNF91, PYGM, CIMAP1D, GPR12, LHX1, CABP4, FOXH1, SYT14, PPP1R3A, GJC2, RP1, GRIK1, FBLIM1, DECR2, C1QTNF2, MEX3A, MAP1LC3C, EIF3CL, RWDD1, COLEC11, CADPS, CFAP300, AMER3, UCHL1, SLC66A2, COA8, POU1F1, UPP1, TMEM98, TMT1B, FAM151B, NEDD4L, ARK2C, YJEFN3, DNAAF1, MFN1, ZSCAN5C, RHOXF2, SLC34A2, NT5M, RPL34, STAG3, ZBTB20, SEC62, SRPK1, ZKSCAN3, ANKRD60, CTDNEP1, BLOC1S1, KIF26A, DNAJC4, KLB, RPL23, IL1R2, GSDMA, TYR, NOVA1, ONECUT3, TMEM213, ZC3HAV1, CHST6, GYG1, SLC19A3, YIPF2, CDHR1, NCMAP, TNC, CXorf49B, COL4A2, POTEM, SLC35F1, GUCY2D, RPL9, SIX3, ABCC11, TMEM184A, TRPM2, ALDH7A1, DNAI7, CACNG5, FABP3, SRRM4, ABCC9, KRT7, AQP1, PGLYRP1, TRPM8, MYT1L, SH3BGR, CMTM2, UNC13C, GADD45GIP1, LIFR, EYS, MRPL47, CAVIN3, NLRP10, SELP, DNAH11, SGCE, RNF217, PNPO, EPB41L4A, ERVV-1, DSCAML1, TSLIG1, CAMP, SHE, LMOD3, SLC16A4, DKK3, SVOP, NEK8, ZNF662, H2AC20, VSX1, GNG4, CCDC181, IQGAP3, C22orf31, KIAA1614, EFCAB11, ODAD3, PHYHD1, AADAC, POLE4, ITPRID1, EFCAB5, G0S2, SI, SRR, ICA1L, RTL1, OR2B2, LGALS1, C17orf113, PPIG, CPA4, KCND3, OR52I1, FRRS1, XIAP, SLC1A2, CASTOR2, EMID1, ART4, PPP1R12A, FAM161A, SCRT2, CYP3A4, IL17REL, BNC1, MEGF11, NDUFAF8, KCNE1, SCAI, SLITRK2, SVEP1, DNAJC22, HTRA3, KIR2DS4, UBL5, ARMC9, CETP, KPNA5, ABCA13, BPI, RIPPLY3, MS4A3, VCAN, WFDC1, SDC1, ZNF286A, RCN2, COX6C, MEP1A, SCN11A, ZBTB8A, PTPN14, KRTAP10-9, NUGGC, COL17A1, PAPLN, CDC42BPG, CDH18, PLEKHG4B, RADIL, FAM110D, KCNC2, TARM1, MOCS1, HOXA13, CGNL1, ATP5PF, MAMDC2, ZNF487, SMCO2, DNAAF4, NMNAT3, NUTM1, FGF5, SLC5A8, DZIP1, UPB1, GLB1L, GPX8, SHKBP1, ZNF423, GRIA3, ORM2, MUC19, NDUFB1, SALL3, TMC7, CSPG4, F12, RP9, CATSPER1, ZDHHC19, CCNI, CORIN, XKR3, ORC6, PCDH11X, ST8SIA5, SHARPIN, LRP2BP, FLOT1, SNORC, FER1L5, GSTO1, BORCS7, TLR5, LAMA1, MS4A10, SCRG1, RSPH9, COX6B1, AKAP7, HEPHL1, EPHX3, FLACC1, TIMP4, FAM186A, MT1M, DNM3, RPL6, TIE1, PADI4, PRELP, SVBP, PLPPR4, MYL9, PAM16, NDUFB11, AFMID, CYP1A2, LEPR, LOC102724197, PRRG3, AOC1, ESYT3, SMIM31, UNC13A, NLGN4X, NUDT16, NKAPL, MPO, LRRC19, NYAP2, NPFF, BBLN, ABCB5, CCDC157, PNMA2, SSR4, SMAD9, RALBP1, POU5F1B, MRPS17, CTRC, AUNIP, ARSI, RAI2, ACP7, ZNF23, APOE, SAMD5, CYYR1, CCDC18, TMEM132B, ERGIC2, NOSIP, KIAA0319L, MANEAL, SLC41A2, OLFM4, FBXO33, BHMT2, TBR1, DMBT1, LRRC69, IL17RD, TENM2, SPTBN2, CYP2C9, RPS27A, ZMAT3, MYH14, MOCOS, PKD1L3, STAC2, PTGES, BMP7, MKRN2OS, MAP3K19, SCO2, NME8, FGF1, GPR143, L1TD1, OTOG, ADAMTSL2, INSYN1, FLRT2, SAXO4, MUSK, STXBP4
